Gene lists read by software from the paper's tables and supplementary files (Rummagene). Names were converted to human gene symbols, whatever the organism studied; row order is not kept.

Genes (8): ATM ATR BRCA2 CHEK2 FANCG FANCI FANCL PALB2
Column: v1.xml-Table_1-Gene

Paper: PMC6447475
